Paper: PMC6912676
Gene lists read by software from the paper's tables and supplementary files (Rummagene). Names were converted to human gene symbols, whatever the organism studied; row order is not kept.

Column: cells-08-01418.nxml--Cytokines_Chemokines
Caption: the adipose IRF5 gene expression and macrophage markers including CD11c, CD68, CD86, and CD163 (**Table 4**)  Correlation of adipose IRF5 gene expression with monocyte/macrophage markersCD11cCD68CD86CD163CD302
Genes (10): CCL11 CCL19 CCL7 CCR1 CCR2 CCR5 CXCL10 CXCL9 IL18 IL23A

Column: cells-08-01418.nxml--Receptor
Genes (6): IRF3 TLR2 TLR4 TLR7 TLR8 TLR9
